Paper: PMC5079820
Gene lists read by software from the paper's tables and supplementary files (Rummagene). Names were converted to human gene symbols, whatever the organism studied; row order is not kept.

Column: v1.xml-Table_5-Kinase
Genes (6): MET, IGF1R, ALK, ABL1, AXL, ROS1
